Paper: PMC2947624
Gene lists read by software from the paper's tables and supplementary files (Rummagene). Names were converted to human gene symbols, whatever the organism studied; row order is not kept.

Column: v1.xml-Table_1-Name
Genes (23): YBX1 LY86 SNRPE ILF2 TIPARP P2RY14 BLNK TGFB1 HLA-DMB DEFA4 PLAC8 MCL1 ARL4C IRF8 SAMHD1 BACH2 DEFA1 BCL6 KLF4 RGCC INHBC RNASE6 ANXA5
